Paper: PMC5940770 (part 30 of 49)
Gene lists read by software from the paper's tables and supplementary files (Rummagene). Names were converted to human gene symbols, whatever the organism studied; row order is not kept.

Column: 41598_2018_25357_MOESM4_ESM.xlsx-Pathway_database-Unnamed_246
Caption: we queried the induced DE genes in the MSigDB database32. Nine of the top 1**5**  Supplementary table 5
Genes (147): POLR1E ZNF417 OFD1 DCTN4 DYNLL1 RAC3 SLC11A2 CD19 PLAU DAZL UGP2 CD84 MTA2 LNPEP PDXK OR52B2 CLDN3 DCX CD27 PSMD12 RHOG SLC5A6 NFIL3 EIF4G1 LTA SLC1A3 LILRB2 GJB2 GDNF OXSM GNRHR RPL19 RCC1 PFDN5 TMED10 TAF2 TBK1 SLC20A2 MBOAT1 HNRNPAB INSL5 RER1 PPBP ZHX3 UPF1 SLC22A4 TFAP2B MYL9 NR0B1 MAX IL6ST EFNB2 PKMYT1 PMAIP1 PRDX3 FKBP1A IL9 NEUROD1 SP4 KAT2A DVL3 BCAT2 TLR3 LUC7L3 RALA RAD52 PCDH1 ETS2 PRKD3 SRP68 NDUFA13 YARS1 TAF4 STAB1 ZNF148 ETS1 S100A1 ODAM STAT5B PIK3C2A KALRN CTRC NMT1 LPAR6 EIF3A TNFRSF4 SRC ANOS1 SLC16A2 MED16 PYCARD SHC1 OR5D14 LRPAP1 RAF1 HTR2A GLO1 GJA1 ENG PLTP DDX25 SCAND1 KLRC1 STK4 S1PR4 SLC25A15 IFI16 SLC17A3 PARD3 PCDHB10 HMGB2 HLA-DPB1 CEP250 NKX2-5 EGLN1 CLDN2 F2R RRAS2 CACNA1H STK38 ITGB3 TSGA10 DET1 NPY5R GSTM3 GHRL KLF10 LDB1 HEXIM1 NFKB1 CLCNKB TFCP2L1 RPP38 KLF13 GP6 TAF1 KIF5B UNC5A MDFIC PML HTT RPL26 UBR2 IL12RB1 CSNK2A1 ING5 GATAD2A

Column: 41598_2018_25357_MOESM4_ESM.xlsx-Pathway_database-Unnamed_247
Caption: we queried the induced DE genes in the MSigDB database32. Nine of the top 1**5**  Supplementary table 5
Genes (148): DCUN1D4 FLNA IL12RB2 EIF4G2 KLF4 RPL27A BCKDHA MBOAT2 ENPEP GSTP1 PFDN6 TICAM1 SLC12A1 DYRK1A RET ETV7 ZMYND11 GLP1R RPS28 ZNF157 GPBAR1 IL7R STK38L NFRKB CD274 STAB2 GLRA1 LY86 OIP5 LGALS1 PSMD13 SRP9 SLC22A6 GPER1 LPAR3 OPTC CTRL CLDN20 RCVRN CD1B OR5D16 SLC16A3 SOS1 TSPY1 UBR4 KIF9 MTERF1 MYL11 CSTA GHSR NDUFAB1 NME2 RAD54B NMT2 EIF3B KATNA1 FAF1 UVRAG ITPR2 GLI3 CACNA1S GFI1B OR52B4 ZNF418 SMAD3 MADD PCDH18 TNFRSF6B RPL21 CLDN1 SCMH1 HTR2B PRKX RERE CLDN4 NEUROG3 UST SRPK2 RAD51 POLR2A PKN1 GCK KDSR RALBP1 S1PR5 SLC22A1 SLC25A22 SLC17A4 PARD6B S100A11 TCHH DCX HNF1A NTSR1 INSR DDOST LTB4R IFI16 HLA-DQA1 RPS13 PCDHB11 DERL1 NHEJ1 UNC5B TMX1 IMPA1 EFNB3 CEP290 SRCAP PFKFB1 PML PMVK PYDC1 TLR7 DCLK1 CD8B HEXIM2 TAF5 HOXC5 PPY LMOD1 F2R STRADA PC TFAP2C IFNA2 EGR1 MDM2 MED17 DHX58 KLF11 RPP40 SLC5A7 TAF1L KCND2 SLC1A6 KAT2B SUMO1 PPP1R13B PIK3C3 MBD1 PLAUR TNFRSF1A NR0B2 PRDX4 KLRD1 LUC7L3 RUNX3

Column: 41598_2018_25357_MOESM4_ESM.xlsx-Pathway_database-Unnamed_248
Caption: we queried the induced DE genes in the MSigDB database32. Nine of the top 1**5**  Supplementary table 5
Genes (143): GCLC EIF4G3 UNC5C EIF3C KIFAP3 LTB4R2 DDOST PCCB DNM1 GML DERL2 TLR8 SLC22A11 MYO18B PNLIPRP2 STRADB LY86 KATNB1 HOXC6 IL9R CMKLR2 ZNF136 TFAP4 SLC16A4 RECK PLCB2 MDM4 SCTR TACR1 LGALS12 IGHMBP2 PCDHA1 ORM1 CD28 PCDHB13 MBD2 ITPR3 HNF1B NR1D2 MED18 S100A6 SRPRA SLC12A2 IFRD1 MBL2 PSMD14 S100A11 POLR2B RAB14 BCKDHB OR5D18 RIPK4 GLRA1 IP6K3 RPL28 CLDN22 VCAN CSTF1 TSPO RAD54L PRODH PLD1 KCNMB2 CEP41 SOS2 SLC17A5 LTA SLC6A2 OR52B6 ZNF419 INHA PGAP1 KIRREL3 PIK3CA KLRK1 HIC1 KLF5 ZNF174 TAPBP MBOAT7 EVC EHF NFX1 FAM3B SOD1 ORC1 TNF ADGRE1 RAF1 NOTCH2 FADD TNFRSF8 CLDN5 DDB2 VCP MADD MTSS1 CD96 FLT1 NDUFS1 CD1C NKX2-2 STK4 IL15 SBF1 GPER1 CACNA2D1 SLC25A3 PPP2CA SRSF1 ENPP2 NNAT CTSB RPL22 GLA TAOK2 OPN1MW SLC22A7 RHOB KLF12 PPP1R13B TAF6 DDX11 SCML1 SRF TICAM2 SLC1A7 TESC PFKFB2 GHRL HTR2C SYK TSSK3 RBM14 GLP2R CLDN3 PAX2 KAT5 HLA-DRB3 DYRK3 GULP1 NLRC3 VHL

Column: 41598_2018_25357_MOESM4_ESM.xlsx-Pathway_database-Unnamed_249
Caption: we queried the induced DE genes in the MSigDB database32. Nine of the top 1**5**  Supplementary table 5
Genes (144): S100B WRNIP1 RAB26 ZNF177 SRF TAF6L SSR1 SPRED1 MADD FAM3D ZNF420 RPS14 MAEA TAB1 SLC22A8 FLT3 GPR12 MCEE PAX3 MED1 MECP2 NR4A3 GCM1 OR5F1 RHOT1 GLI1 BCKDK PCK2 INHBA EID1 OPN3 ITSN1 PCDHB14 PNPLA3 ENG DNM2 LRRC4C SSTR1 SLC6A5 DDX17 TARBP2 NKX6-1 PGM3 ENPP3 IL10RB RELA CLDN7 NR2C2 CLDN23 TAF1 MBD3 LRP1 PTGS1 PFKL UGCG GZMA SLC16A5 SCML2 NFYA IRAK2 HTR3A KLF4 GHSR UNC5D EIF3D KLF7 CTSF KAT6A SLC25A6 TIRAP S1PR2 TNFSF14 CACNB1 RALA INSR KCNMB3 FAF1 LTB KIFC1 NOTCH2 SLC22A12 ZNF148 MED21 SLC22A2 PCDHA10 SSX1 PPP2CA MYO1A SLC17A7 HIF1A GPR132 PPP2R1A TLR9 KRAS PLG ORC2 PRLH GLRA2 RAD9A DCAF1 RPL29 HOXD13 TAOK3 TGM3 EIF4H MC1R EBP OR52D1 SLC12A3 CLDN4 SRSF10 GMIP POLR2D MTX2 PTK2B CSTF2 KL TNFRSF9 NOTCH4 DDX19B DDX25 CD33 PLCE1 RENBP HNF4A IGF1 PIK3CB RPL23A SMPD1 TSSK6 EVPL TFCP2 GMNN CD1D CEP57 IL15RA HLA-DRB4 DHPS DDX11 ECPAS ORM2 NEK11 ROCK1 PSMD2

Column: 41598_2018_25357_MOESM4_ESM.xlsx-Pathway_database-Unnamed_250
Caption: we queried the induced DE genes in the MSigDB database32. Nine of the top 1**5**  Supplementary table 5
Genes (145): DTX3L CD99 STAT3 CLDN5 KLC1 WSB1 PIGA KLK10 CD200 GLA IL18 ZNF157 TNFSF10 FAS SLC32A1 PNPLA8 SLC12A4 MYH10 OSM NOTCH4 EIF5A KLF7 LTA INTS6 DERL1 GLI2 TAF7 RERG SRSF12 GZMB RFC1 PAX4 NR2F2 XAB2 KAT6B KALRN CLEC1A EIF3E PPP2R1A LAT CTSG NFYC TRA2B FCGR1A IL13 GML HIRA FLT3LG PRLHR GNRH1 CEP63 KIF11 RALB ADGRA1 POLR2E PCDHB16 EID2 PYCR1 TAOK3 SSTR2 SPRED2 SLC16A6 PIK3CG OR52E2 ZNF425 STK3 GLRB ENTPD1 EXT1 NODAL MED22 NPAS2 RAB2A MAGED1 PFKM SMPD2 RAN LRP12 TAB2 ROCK2 TBP OR5H2 RPL24 MED12 ENPEP SLC18A1 VASP CD3E MAEA TNNT2 CSTF3 DMPK BCL10 TFDP1 PPARG UGT1A1 HTR3B KCNMB4 PPT1 TCIRG1 PTK6 RPS15 PCDHA11 TLR1 THBD ZNF189 CLDN3 HLA-DRB5 PMAIP1 MC2R SLC22A15 OPRD1 TEK SLC2A4 KLF9 RPL3 DDX21 IGF2 ME1 NF2 SHOX SSR2 NSD1 CACNB2 IRAK3 SLC6A6 MED1 HNF4G UBP1 S1PR3 PSMD3 MYO1C HRK SAV1 ECE2 GPR17 MAL MBD4 SLC23A1 GFI1 INHBB ORC3 PDF DDX19B RHOT2

Column: 41598_2018_25357_MOESM4_ESM.xlsx-Pathway_database-Unnamed_251
Caption: we queried the induced DE genes in the MSigDB database32. Nine of the top 1**5**  Supplementary table 5
Genes (146): CDC42 PLPP1 CLDN4 PCDHA2 BCL2 RPL26 FASLG TAOK2 EIF3F RGS1 UGT2B11 XPC KAT8 RPS15A OR5H6 HTR6 NFS1 NR0B1 MAGEH1 PAX5 GPR18 PDHA1 PFKP SRSF5 LDB1 PRDX2 CLEC1B RASSF1 KEL MED1 SSTR3 TFF3 DERL2 ZNF202 NUAK2 DDX23 CACNB3 HNRNPAB PPP1R9B POLR1G MED12 MADD ELAVL2 PCDHB2 CTSH KISS1 TNPO1 OR52E4 ORC4 ENPP2 PIGB TENM1 KIF15 IRF4 SLC6A8 HLF PPT1 ZNF426 TAF8 TRNT1 SLC23A2 IGFBP3 SCG2 QDPR RAB35 GLTP MAPK1 MCM2 PIK3R2 RNASE2 DUSP3 SCAND1 RPL30 RPS6KA4 SLC22A16 SLC38A1 GPR15 IL1A IL17C KLC2 GPNMB KLK13 KDR SMPD4 ZNF174 PTK7 RIDA CLDN7 THBS3 STAU1 KLF9 NR2F2 WWP1 TAB3 EDA SLC12A7 CD22 RALBP1 MYH11 TLR10 GLI2 SLC16A7 MC3R H1-7 CTBP1 STK4 TGIF1 LCK TCAP TNFSF11 MED23 PROK1 HLA-E RIMS1 SLC18A2 FCN1 CRIPTO POLR2J STK36 PSMD4 SIM1 LTC4S ELL2 EPGN ISG15 MAGED1 STAT1 UBXN8 GNA15 DNAJA1 WASL MYO3A DDX20 GLIS1 MED13 FLT4 SLC33A1 GFI1B TESK1 OPRK1 NKX2-5 DDX21 RPS29 PCSK1N NR5A1 EXT2

Column: 41598_2018_25357_MOESM4_ESM.xlsx-Pathway_database-Unnamed_252
Caption: we queried the induced DE genes in the MSigDB database32. Nine of the top 1**5**  Supplementary table 5
Genes (146): TOM1 FOSL1 ADGRV1 NKX2-8 CD3G THRAP3 QSOX1 PIK3R3 IL18RAP EFNA5 SLC25A1 ENPP3 GLIS2 MED14 CLDN5 LAMTOR5 HTR7 EIF3H OPRL1 CLEC2B LCP2 THBS4 IL1B SLC67A1 MALT1 KIF1B RO60 MAGEH1 STS DDX23 OR52E6 SSTR4 KISS1R SIM2 KDM4A PAX6 NR6A1 SLC12A9 KLC3 PDK1 MED26 RB1 FCN2 PRDX2 PXK STIM1 ELP2 TGFB1 MED13 SLC16A8 NFYA SCIN CDC42BPA RAB3A DDX24 OR5I1 TNFSF12 STMN1 MYH6 CD226 CTCF LIMD1 ZBTB18 USP9X TEC HOXC5 PCSK2 CES2 MBP TLR2 OXSR1 MAFB SLC6A9 SRSF6 RPL31 NR5A2 YWHAB CTSK EPHA1 ZBTB16 PIGC KIR2DL4 RPAIN TAF9 SLC18A3 ELAVL4 EXTL1 DUSP4 RALGDS SCHIP1 MC4R SLC38A2 RGS11 PSMD5 TAOK3 NR0B2 HLA-F PPARA PROKR1 PRKCA HMGA1 GLIS1 FASTK CLEC1A MYO6 KARS1 PCDHB3 PTPA IGFBP4 KLK8 KPNA1 XRCC2 PGK1 PCDHA3 HSBP1 DNAJA3 DDX21 DHPS LTK GPR39 EDF1 GOLGA4 SLC9A6 CACNB4 ELOB KLK4 GNAI2 MCM3 TESK2 RPS6KA5 GPR17 UGT2B15 ZNF177 STK4 BCL2L1 ZNF43 RPL27A POLR2L MED10 ITGB2 ORC5 RNF7 GHRL STRADA OPRD1 PRDX5

Column: 41598_2018_25357_MOESM4_ESM.xlsx-Pathway_database-Unnamed_253
Caption: we queried the induced DE genes in the MSigDB database32. Nine of the top 1**5**  Supplementary table 5
Genes (143): ZNF430 SCUBE1 OPRK1 ZNF24 CETN1 CLDN6 MED16 IL2 PEDS1-UBE2V1 ORC6 EDN3 PCDHA4 RBBP8 GPX1 MCM3AP KEL EIF3I IKZF1 TIAL1 SLC25A10 OR5J2 TGFA SLC26A3 MERTK TXNL4A TAB1 CACNG1 NKX3-2 GLIS3 PRKCE DMPK PAK1 PAX7 TGFB1 TIMM10 RPS3 MYH7 NRF1 LGMN IL1A MYO9B KPNA2 CD40 HDAC1 KNG1 MALT1 PCSK5 CDC42BPB GOLGA5 TGFBR1 SRSF9 MED14 MED11 STS USP9Y KIR3DL1 SUB1 DNAJB2 PPP6R3 PRKCA HOXC6 PSMD6 ENTPD1 SLC19A2 KLC4 SGK1 DDX23 CTDP1 RARA HSF4 IFT88 SLC13A2 NR1D2 RPL34 SLC8A1 PDK3 LY6D NFYB STRADB ITLN1 DDX24 PROKR2 NRAS CTSO UGT2B17 EFNB2 FLNA HMGA2 MC5R FGF10 SLC22A2 KLK5 RGS12 CD24 MAGED1 FOXD3 KIF20B TBK1 ELP3 EYA2 TBP GPR4 TNFSF13 HLA-G ZNF189 TOMM22 GLIS2 RPS6KA5 OR52E8 SERTAD1 SULF1 DUSP6 DDX47 SLC17A1 RPL28 PCDHB4 CLEC1B PROC BCL2L10 MAP1S ELF1 TLR3 GPR176 PIGF MED30 PGK2 RDH10 GHSR PPARD RPGR RAB3GAP2 SNUPN OPRM1 XRCC3 LITAF GNAI3 POLR3C SSTR5 EPHA2 CLEC2D RIPK1 SLC5A7 PIKFYVE

Column: 41598_2018_25357_MOESM4_ESM.xlsx-Pathway_database-Unnamed_254
Caption: we queried the induced DE genes in the MSigDB database32. Nine of the top 1**5**  Supplementary table 5
Genes (144): XPOT FLVCR1 MED17 SULF2 GOSR1 PAFAH1B1 BCL2L14 DNAJA1 SLC17A2 TAB1 RTP3 TLR4 IKZF3 NRIP1 EFNA5 FGF18 SLC13A4 CLEC2B IMPG1 ELP4 PROK2 IL1RAP L3MBTL4 RPL29 SESN1 OR10J1 TGM3 PCDHB5 DDX47 SLC22A3 RPS3A FABP1 IL21 PRDX3 RIPK2 GRM8 STAG3 RPH3AL MALT1 TNIP2 POLR3G PGS1 ZNF254 GNAQ IVL PPARG TOMM34 DDX24 PAX8 EFNB3 SUFU MCHR1 KISS1R OR52H1 LANCL2 DNAJB6 EPHA3 LMO4 TDG GLIS3 SLC9A1 LHB PTAFR HSPB1 EPGN SLC2A4RG HMGB1 CTSS SLC1A1 NMI MAP1S CD247 TGFBR1 PRKCE PIGG MED4 RPS16 CLDN7 FOXE1 KRT7 ZNF202 NR2C2 UGT2B4 SPCS1 RCC1 PDK4 CDC42EP2 MED12 TAAR1 DDX54 RGS14 SGK3 NFYC MYOM1 LILRA1 PAK2 VAPB CTNNBIP1 SLC25A11 PIM1 CD47 TNFRSF1A CLEC4A TAB2 MCM7 HOXD13 PCSK9 CACNG2 CRIPTO MGST2 PCDHA5 SDCBP2 RPL35 ELF2 EIF3J TNFSF13B PAX5 OR5K1 HPGD PSMD7 ZNF431 XRCC4 STT3A PRKCZ NRCAM KIF22 HDAC3 DUSP7 MAP3K10 KLK6 RARB RABEPK GLA TLR3 KLKB1 RDH11 GPR183 PTGDR2 MYH9 CETN3 SLC6A1 GLMN TIMM13 LYVE1

Column: 41598_2018_25357_MOESM4_ESM.xlsx-Pathway_database-Unnamed_255
Caption: we queried the induced DE genes in the MSigDB database32. Nine of the top 1**5**  Supplementary table 5
Genes (143): WWOX TLK1 RASSF1 TFG GATB PCDHB6 SLC9A2 RPS17 CACNG4 CUX1 GOSR2 JAK2 KLK8 IL27 PIM2 CD59 SLC25A12 TAAR2 RPL11 CLDN8 EIF4A1 EML1 SLC17A3 FABP5 SMARCA4 CLEC2D TLR5 KIF23 STK16 GSK3B MYL6 MED24 CHCHD3 IL20 IMPG2 RPL37 MYOT VCX SH3GL2 SPINK5 KNG1 SLC6A11 MECOM PCDHA6 XRCC5 NSD1 CD28 IL10 TIMM8B GPR19 GNAS TAOK1 MADCAM1 FGF4 PCM1 RAE1 PROS1 OR5K2 RTP4 STT3B SIK1 NRP1 MED6 PIGH PCNT RIPK3 LDB1 DYNC1H1 DNAJA3 TGFBR2 ZNF281 HTATIP2 PRKCQ OR52I1 LMX1B EPHA1 REC8 TADA2A ELF3 PROC ZBTB18 PHKA1 PSMD8 HSBP1 SFTPD TP53 FOLR1 POLR3H SLC14A1 DDX56 CDC42SE1 DNAJC1 FOXF1 GLI1 EGF EPHA4 PGC OR1D2 TNFSF14 GPR55 ZFP36 EFNB3 RPL3 RPS4X NPAS2 HRH1 SLC22A4 ZNF432 DDX54 GLMN TLR6 PDCD1 SYNJ1 RGS16 SPMAP2 TFIP11 AFDN NR2F2 CLEC4M LALBA LILRB1 RDH12 PTGDR NHP2 MAP3K5 CTSZ MED13L MAP3K10 MCHR2 PPARGC1A PRKN LHCGR TAOK2 LARGE1 PRKCZ MED20 GMNN BCL3 HGF TOLLIP DDX25 SLC1A2 TONSL

Column: 41598_2018_25357_MOESM4_ESM.xlsx-Pathway_database-Unnamed_256
Caption: we queried the induced DE genes in the MSigDB database32. Nine of the top 1**5**  Supplementary table 5
Genes (141): MED14 GLO1 MED7 MLN CLDN9 OR52I2 MAEA RANBP2 TARBP2 RIPK4 TP53 LIMD1 SIK2 PPT1 TGFA TNFSF15 LALBA SIRPG PTGER1 TAOK2 IL5 CD70 VCX3A NUFIP1 SH3GL3 PGS1 GOT2 PCDHB9 SLC22A5 TRAK1 PCDHA7 RHOB EGFL7 KLRB1 RTP3 SREBF1 SNAPC2 MECP2 GRM8 SLC14A2 EPHA2 ZNF433 TLK2 SLC9A3 RPL38 MED30 STX18 CDC42SE2 SNU13 TIE1 DYNC1I1 PF4 DDX39A PRKD3 EML2 IFNL1 GLI2 RPS4Y1 TAAR5 IL12B PROC DNAJC7 TPR GPR20 THRAP3 FGF7 DNAJB2 NRP2 PIGK TIMM50 HRH2 MAP3K5 LRRFIP1 LILRB2 DDX56 ZFP36L1 CD300C RASSF5 TAF4 HMGB2 OR1D4 DEDD RGS2 PROK2 MAPK1 RDH16 ZNF24 CLEC5A STOM PTAFR XRCC6 SLC25A13 EIF4A2 FABP7 CUZD1 RPS18 YWHAH ZNF345 CADM1 MED21 POLR3K CHM IQCB1 NARF S100A12 FOLR2 NR0B2 LATS1 HSF2 KIF25 SLC1A3 BCS1L TLR6 HTATSF1 EPHB1 PSMD9 NR5A1 HIP1 PCSK9 ELF4 TLR7 SLC6A12 RPL30 PHKA2 KRAS LARGE1 MYL6B FOXF2 GSN GPR65 PINK1 TIMM9 SLC17A4 OR5L1 CLEC4A EGF GNB1 JAK3 PARP1 CPQ PCNA

Column: 41598_2018_25357_MOESM4_ESM.xlsx-Pathway_database-Unnamed_257
Caption: we queried the induced DE genes in the MSigDB database32. Nine of the top 1**5**  Supplementary table 5
Genes (142): MAP4K1 PDC DNAJB6 GPR21 OR1D5 SLC15A1 CWC15 GPR68 RGS20 SIK3 MYO1E KLRC1 CADM3 GSC2 KALRN SLC25A15 NDE1 L1CAM TNK1 RINT1 TRIM27 TAOK3 TLR8 CD33 RB1 NKX2-1 RPS5 PCNT LAMA2 SURF1 SLC9A5 SLC6A3 TAAR6 NR6A1 CDH1 TLK1 PRLR RPL31 MYO18A PRUNE2 PROK2 EGFL7 FOXH1 POU2AF1 IL17F HRH3 MED8 TNFSF18 NR2E3 ID1 MAPK8 PHB1 GLIS1 EGR2 CLEC4M CLEC7A GLRA1 ZNF350 MGMT FOLR3 TLR7 KIF2C HIPK3 DDX3X SLAMF1 LATS2 MAL MLNR OR52J3 REEP1 ORC2 RTP4 TIMM50 SLC1A4 GNG3 DEDD CXCL8 PIP4K2B ELF5 PSME1 HSF2BP LILRB3 MME TPR MAPK1 PIGL SLC22A6 SH3GLB1 CLEC1A EPHA3 ATP23 ZSCAN32 DEDD2 PARP2 PI3 PTGER2 CHMP1A BDH2 IL2RA TRAF6 STX8 EPAS1 CRIPTO TAF4B MED15 TJP1 POP1 EPHB3 TP53 SRP9 GRM4 CXCL12 RDH5 VCX3B DOLPP1 PRDX6 KLHL41 PDPN RPL39 MAF PHKG2 PCDHA8 CD74 OR5L2 SLC17A5 FARP2 HNF1A PTX3 S100A7 ROCK1 ZNF254 NRTN GSTP1 MED4 SNAPC4 MED23 LCAT DYNC1I2 LITAF ZNF239 CEP43 EIF4B

Column: 41598_2018_25357_MOESM4_ESM.xlsx-Pathway_database-Unnamed_258
Caption: we queried the induced DE genes in the MSigDB database32. Nine of the top 1**5**  Supplementary table 5
Genes (143): ZNF281 PRMT8 ZNF396 POP7 VEGFD IL3 EPHB4 TICAM1 GOLT1B IL18 RPL34 MED16 CLEC1B LAMA3 NKX2-5 RER1 XRN2 TNFSF4 EGFL8 C5AR2 CLN3 TLR8 PCDHAC1 SLC25A19 PI4K2A ZNF346 OR5M3 KAT2A PARP3 SCAMP1 EIF4E TRIM28 KLRC2 SPDYA CHODL PLA2G3 MCL1 GSK3B SLC1A5 ROCK2 TLN1 SLC18A2 TNFAIP6 TRAK1 SV2A LMX1B MAPK1 LAMP2 KCNA1 CLEC5A LILRB4 WBP2NL DYNC1LI2 FOXP3 PSEN1 SLC15A2 NRF1 CXXC1 GPR22 PSME2 HSF4 DDX47 ID2 EGR3 PRG3 TOP1 CD36 HNF1B PIGM DERL1 RPS6 OR52K1 IL9 PDE6A MEN1 DEDD2 SMG1 FBN1 OXGR1 HMGB1 FOXO1 PHB2 ELK1 D2HGDH LDLR NEB CD79A SAA1 SLC22A7 TAF7 MAN1A1 RDH8 RGS3 EPB41 PDX1 NTN1 SLC9A7 RBX1 PTGER3 TAAR8 TGFB1 BDKRB1 DNAJC1 SLC9A6 MAFA TRIM25 MYO6 MED26 GSN GML GTPBP4 TLK2 TGFA SYCP1 MAPK8 PKLR POU2F2 RPRM EPHA4 MTNR1A TPTE TPD52 HTR1A PA2G4 GLIS2 PRUNE2 RPL3L DPH1 CDH13 LCK MIF MPZ SNAP25 MLF1 NR2F2 SNAPC5 TNK2 CALCRL ZNF436 SRPRA RAC1 PKMYT1 KIF3B

Column: 41598_2018_25357_MOESM4_ESM.xlsx-Pathway_database-Unnamed_259
Caption: we queried the induced DE genes in the MSigDB database32. Nine of the top 1**5**  Supplementary table 5
Genes (144): THY1 RPS7 NIFK PES1 TAF9 ERC1 HTR1B TYK2 OR52K2 PI4KA PROK2 NEDD9 GPR3 PATZ1 NTN3 MLH1 GPRC6A CD37 DPH3 MCL1 TPT1 RETSAT LILRB5 SLC1A6 PPARGC1A NR3C1 IL31RA NLRP5 LDB1 EHF ELK3 FKBP1A PTGER4 SLC25A22 FEZ1 EGR2 PCDHAC2 MYO7A GULP1 STX10 TNIK SLC18A3 ID3 MED17 DYNC2H1 DERL1 EPHB1 DAG1 HTATIP2 GPR25 SLC22A8 CDH15 PCMT1 SCAMP2 EIF4G1 GLIS3 ZNF638 ZNF423 PTEN RERE DNAJC7 KIF3C DERL2 MAPK8 IPCEF1 PIGN RELA SLC16A1 GMNN BEST1 EPOR PSEN1 TICAM2 TAAR9 HNRNPAB SMAD3 CLN5 RUNX3 CD81 GTF2H1 SYVN1 P2RY1 MED27 CALM3 TGFB2 NRIP1 MMS19 KCNB2 MPZL1 LIPA MTNR1B RPL35 KAT2B TLR9 TRAM1 IL2 CHST10 TNFRSF1A PRELID1 STEAP2 TNFSF8 KLRC3 PKM FXN SPEG MDM4 LRRFIP1 PLK1 LAMA4 LAMTOR5 CLEC2B WFDC2 PSME4 ROR1 CYCS MAN1A2 TWIST1 LAT ZNF439 SCARA3 DDX54 OR5M8 FOXO3 SLC9A7 RGS4 RPL4 TREX1 SYK PIN4 CAPN15 TNKS PLA2R1 TLN2 SNRK PDE6B MAFF RALA TOP2A CLEC7A RPS19 PSAP LCMT1 ZNF345 HNF4A

Column: 41598_2018_25357_MOESM4_ESM.xlsx-Pathway_database-Unnamed_260
Caption: we queried the induced DE genes in the MSigDB database32. Nine of the top 1**5**  Supplementary table 5
Genes (139): FLNA TREX2 TBPL1 GPR3 LEP IRAK2 MAML1 SMAD4 TGFB3 TLR6 LDLR HTATSF1 TOP2B PDE6C TRIP6 RHOB NMB STX11 HTR1D MIF SOX13 RPS8 EGR3 SLC24A1 UBN1 RPL37 SCAMP3 DYNC2LI1 PSEN1 ZNF440 DPM1 PTGFR FEZ2 LAMB1 TNK2 EIF2AK3 ZRANB2 KCNC4 RALBP1 TNFSF9 OR5M9 MDM4 MLH3 PEDS1-UBE2V1 CLEC2D PLG SOCS1 TACR1 GNRH1 PF4 BET1 CALY PTEN GRB2 ZNF593 GPHRA DAPK1 MAFA PLK4 NOC4L SLC25A3 CDH24 PREX1 MTNR1B HRK ID4 SLC16A2 LNPEP GTPBP4 PPARGC1B NSD1 KIF4A SLC1A7 RPL41 MED6 KAT5 NEFL CD3E P2RY11 EIF4G2 MED18 IL4 ROR2 GLMN PLK1 SLCO1A2 PSMF1 CHST2 ERBB3 RET IL20 HBA2 NDC1 UBA52 TRIM27 PINK1 NR5A1 MAPT STIM1 DERL2 FXYD1 SLC19A1 LCK KLRD1 PAWR CLPTM1 SPHK1 MAN1B1 CD83 HNF4G RGS5 SYT1 HDAC1 MYO9B PI4KB TAP2 ZNF350 LIPC DERL3 PIGO DOLPP1 PTH DDX56 FOXP3 ELL SAC3D1 TP53RK PCDHB10 NTN4 PCNP SARDH WNT7A MSN EPHB3 OR52L1 CLN3 TNIP1 ERCC1 SCG2

Column: 41598_2018_25357_MOESM4_ESM.xlsx-Pathway_database-Unnamed_261
Caption: we queried the induced DE genes in the MSigDB database32. Nine of the top 1**5**  Supplementary table 5
Genes (139): DYNLL1 SMARCA4 DPH1 PIGF SOX14 GPR31 GRK5 RHOT1 ZNF396 LPCAT1 LAMB2 CDC42BPA DERL3 GPS1 DHCR7 TNFAIP3 UCHL1 ZNF441 EIF4G3 KCND2 HSP90B1 RHOA EIF2B1 RPL5 TNFSF15 RPS2 CMKLR1 TOPBP1 LCP2 PRG3 WWP1 SC5D RGS6 MYOZ1 DEAF1 FGD1 PMF1 OR52M1 DAPK2 SLC24A2 MCL1 CLEC4A MLLT1 STX12 PIGP TAPBP ELL2 MORF4L2 TPO TMED4 TRNT1 CHST4 LIMA1 SASS6 HTR1E LIMK1 UBA7 RPL38 NMBR MOAP1 PHLDA3 RASGRP4 PTTG1 STT3A HDAC3 BET1L MED19 MAP3K12 PDE6D SSR1 TRIB1 KLRF1 MED7 SLC1A1 PTPRC POSTN DPM2 TP53RK NR5A2 PSEN2 TACR2 TCERG1 PTH GAPDHS TRPS1 ID1 ERBB4 MYCBPAP CD40 PAX8 NUFIP1 HBB TPSAB1 GMNN UBP1 MAML2 FLT1 EHF PLK3 PCSK5 NOL3 SLC25A4 GP1BA NUMB MAML1 FXYD3 PPIG P2RY2 SCN11A KAT6A CDH5 SLCO1B1 OR5P2 SLC20A1 HNRNPA0 NEFM IFNK ERCC2 RPS6KA1 PITRM1 TP53 TGFBR1 IL5RA SRP72 ITGA2 CAPRIN1 KIF5A SLC16A4 TAF2 HCFC1 PTGDS PCDHB11 PTGIR MSTN IL27 EPHB4 CLN5 MIF SCG2

Column: 41598_2018_25357_MOESM4_ESM.xlsx-Pathway_database-Unnamed_262
Caption: we queried the induced DE genes in the MSigDB database32. Nine of the top 1**5**  Supplementary table 5
Genes (139): OR52N1 FLT3 PLK4 ELL3 GPR32 GPS2 SELENOS UBE2E1 CEACAM4 KCNE1 P2RY4 CNGA1 PRKRA MTSS1 IL6 TSLP KIF5B HDAC5 SMURF2 RHOT2 RPS9 ERCC3 PIGQ PDE6G TPST1 SCG5 MNT RELA WWP2 RUNX1 ID2 SLC20A2 EIF2B2 OR5P3 SST TRPC4AP TMEM101 MEIS2 IGF2 LEFTY2 GRM1 PSENEN UCHL3 LMAN1 RPL39 GATA2 SLC24A3 DPM3 PIGG TRIB2 MAML2 TP63 GRM8 HBQ1 PRELP RPL6 IL31RA LIPA MAML3 NAGPA MPO LRP2 STT3B PITX1 PPP1R9B FYB1 NAMPT CLPTM1 RPS20 NOL4 NR6A1 UHRF1 DEDD PYY PTPRC HNRNPAB LAMC1 DHRS9 PCDHB12 CD40LG RGS9 POLA1 SLCO1B3 PBX1 TAF5 PCSK9 TGFBR2 HSPA1B TAS2R16 SOX4 ZNF442 CARD11 EREG STX16 SLC25A5 FGF10 MOAP1 HTR1F PMAIP1 HCFC2 TRIB1 NEK2 TRAF2 SCD BGN CDC42BPB PTGES TNNT2 TDP2 KAT6B SLC16A6 SLC1A2 MED20 TACR3 DHCR7 EIF2AK3 MPG SRPK1 TOPORS CLEC4M CHST5 ZNF423 PYCARD NMS GPNMB EPOR MAP3K13 MIF ONECUT1 SERTAD1 EIF4H DAPK3 RPS6KA2 DPH3 ORC2 LANCL1 RAD21 ITGB3 DYNLL2

Column: 41598_2018_25357_MOESM4_ESM.xlsx-Pathway_database-Unnamed_263
Caption: we queried the induced DE genes in the MSigDB database32. Nine of the top 1**5**  Supplementary table 5
Genes (135): GRM2 ID3 TAPBP ERCC4 MAP4K2 TNF CEACAM5 TMEM9B ONECUT3 RASA1 UBE2L6 ZNF593 NAP1L1 NF2 SNRPN UTF1 SRPK2 HNRNPC PITX2 PTEN MEN1 DHRS9 EIF2B1 EIF5A TRAT1 OR52N2 PRL CD46 KIF5C TRIB2 MPHOSPH10 ELP2 PIGS KCNE5 NRF1 HTR2A NMU DHX15 LIPC HCN2 RIMS1 FGF11 NOL6 TFAP2A GABARAP HSPA2 RHO DPP3 SLC1A3 MED21 MAML3 PRH2 CNIH2 CASK STX1A IGF2BP2 ZNF443 DEDD2 BID USP12 RPS21 PDPK1 PA2G4 DPM1 RPSA MRPS30 CDC42BPG MUC4 PMPCA CHST6 SDHA RANBP2 SLC26A4 DZIP3 SOX5 PYCARD GPX1 POLA2 MRTFB LPAR2 KAT5 RUNX1T1 NDP PRM1 RHOH FLT3LG TRPS1 RPL3L SCIN PBX3 TPPP LTA4H IL6R GATA4 LBP THY1 KAT8 SEMA3C GSC2 EIF2B3 MPO STX1B CLEC5A PTGES3 LDLR PDE6H PCDHB13 IL4 SSTR1 SLC24A4 ADGRV1 OR8U3 P2RY6 VEGFA TRAF3 HDAC8 PIK3C2A HCLS1 ERBB3 RPL7 PMVK QRFP TSSK2 RPS6KA3 SLC16A7 CMKLR1 TP53 SLC22A1 DARS1 TBXA2R EVI2B STX10 MAP2K3 GPR34 SESN1

Column: 41598_2018_25357_MOESM4_ESM.xlsx-Pathway_database-Unnamed_264
Caption: we queried the induced DE genes in the MSigDB database32. Nine of the top 1**5**  Supplementary table 5
Genes (136): MCF2 TSSK2 MED22 GSN TSC1 UBE2N PBX4 BIRC3 PSMB10 FLT4 TNFRSF1A LGALS3BP MRPS30 TSSK3 POLD1 SLC22A11 MOAP1 NAP1L2 EIF2B2 KIFAP3 TRAF6 ELL2 MTCH1 PTGS1 CD47 MPG POLG GPR35 SDHD MAX TRAF1 SCRN1 TRIM27 NRIP1 GCK PCDHB14 CDC42EP3 TP53BP1 CEACAM6 TPD52L1 RPS23 QRFPR DHX8 RPAIN XRN2 MRTFB STAT1 PRM2 SLC28A2 SELENOP RPL7A PITX3 PABPC1 PIK3C3 DSP HNRNPD HACD3 SLC24A5 MAP2K3 ELP3 NOL8 IGSF1 OR52N4 NMUR1 LPAR3 PHB1 SP1 THRA CLN3 CIB1 HCN4 DEK GATA2 ZNF445 GPX1 GRAP DAXX PARD3 HELLS NF1 ECSIT PAK1 KDM4A ERBB4 CASP7 VEGFB HDAC10 PDE7B DPM2 TNFAIP3 PRR4 KLK8 ERCC5 RELA PNKP EIF2B4 CNPY2 RPS6KA5 SUMO1 DAZ1 IL7 VEZF1 GRM3 SURF1 SLC1A4 RPL4 FGF12 KCNE2 SLC16A8 F2R OR5T1 USP21 SNX6 HSPA9 STX1B DHX15 CNGA1 RIPK2 MRE11 RASA1 ID4 SH3BP4 RANGAP1 RIMS1 LIPE LTB TYROBP HTR2B PIGT LCAT SSTR2 NIN TFAP2B TM7SF2 MYD88 RXRA

Column: 41598_2018_25357_MOESM4_ESM.xlsx-Pathway_database-Unnamed_265
Caption: we queried the induced DE genes in the MSigDB database32. Nine of the top 1**5**  Supplementary table 5
Genes (136): EREG PRKACB GBF1 PTPRC POLD2 RXRB MRE11 GTF2H1 MED23 CNIH2 MCTP1 DPM3 SLC29A1 GRM8 RELA HTR3B SURF1 NLGN1 TRIM25 PIK3CA LECT2 NRL PIGU DBF4 SLC1A5 CIDEB RNH1 MLLT6 MPO HFE FOSL1 PRSS2 PCBD2 PAIP1 DAZL ZNF446 MRPL19 TBP TMBIM6 SERPINH1 SSTR3 PI4KA EEA1 RGR CNR1 OR5T2 HDAC2 MAZ ELP4 TRIM27 SLC8B1 RPGR GHRH LIFR TSPO TP53 DHX8 OR52N5 PDC TSSK3 RB1 CXCL8 HSPB1 BIRC5 PICK1 F2RL1 VHL NAMPT DKC1 STX2 NOLC1 UMOD ELP2 SEC22A USP29 ELP1 RNASE2 SOX10 LYN KIFC3 CD48 MAGT1 KLRG1 FGF13 SIK1 ERCC6 LIPT1 RPS6KB2 TRIO MAP3K13 POLG2 RARRES2 RPL41 MTCH1 TSSK4 TRAF2 TNFRSF10B THRB MX1 KCNG2 USP18 GRM4 VEGFC GRAP2 HNRNPF STK10 TRAPPC10 PRPF31 EIF2B3 PCDHB15 CDC42SE1 SOD1 DUSP10 IFNK NAP1L3 PKD1 RPS24 NMUR2 KEL GPR37 SLC22A12 NPM1 RIPK3 PTAFR EIF2B5 DFFA CEACAM7 PAK2 TFAP4 HEXIM1 CLPTM1 CASR RPL8 YBX2 SLC17A1 SP140

Column: 41598_2018_25357_MOESM4_ESM.xlsx-Pathway_database-Unnamed_266
Caption: we queried the induced DE genes in the MSigDB database32. Nine of the top 1**5**  Supplementary table 5
Genes (138): SLC25A10 CNR2 DLGAP5 MAFB FGF14 BLMH DBP ZP2 RPS25 IKBKB EIF2B4 TRHR RIPK3 EGR1 RPS6KC1 TRRAP FOXD3 MMS19 RPL9 DCLK1 PIK3CB HEXIM2 HDAC4 USP5 IL9 PEX14 SLC17A2 PAK4 TRPV5 GRM6 CNPY2 TSSK4 GHRL TMEM117 ERCC8 MSH2 SOD2 MCTP2 HNRNPH3 XCL1 SSTR4 GPR39 ELF3 PRSS3 RBBP4 SLC22A13 NSD1 MDFI SPI1 STK11 VPS72 MSC DFFB RHO PIGK KCNH2 MBD1 CMKLR1 SFTPD SP1 LEP OR5T3 OR52R1 RTKN GRB2 ZNF45 CIDEC CDC42SE2 PTBP1 CEACAM8 RPL5 DPP3 NOM1 SKP2 RXRG PCDHB16 SLC1A6 PIGV CNOT9 EVI2B SLC29A2 KNG1 UHMK1 TRPC1 NAP1L4 NMB ENG MTCH1 HTR4 LMTK2 PATZ1 PRKACG POLRMT HIP1 MX1 HSPD1 DUSP12 PTGER4 TFB2M RNF7 PICK1 TRAF2 ELP3 SEC22B POLD3 PYCARD RPH3AL LPAR1 GSK3B MED24 KLC1 CAV1 GC MYO18A TXN VAV1 PKD2 RBP3 STX3 LILRA1 F2RL2 NCK1 TCAP CD52 MAN1A2 DKC1 RP1 PITPNA TSSK6 SYNRG VEZF1 NPB TNFRSF1A IGSF1 NUDT21 INHA GTPBP4 TRAF6

Column: 41598_2018_25357_MOESM4_ESM.xlsx-Pathway_database-Unnamed_267
Caption: we queried the induced DE genes in the MSigDB database32. Nine of the top 1**5**  Supplementary table 5
Genes (134): SLC22A14 LPAR2 PIGW CNGA1 CAV2 MED25 EIF2B5 NPBWR1 GRM7 PAK6 HTR5A NUMA1 SHH ENO1 EIF2AK2 MDFIC HDAC5 UPF1 DDB2 MYO18A PYDC1 CNTN2 HCFC1 CNR1 SLC20A2 NMUR1 OR52W1 DMBT1 TTF2 MX1 RPL11 TRAF7 DSP ELP1 VPS45 RPS3A TFCP2L1 ELP4 DBR1 ESPN RPS26 IKZF3 ELN GJA1 HNRNPA1 USP53 CD55 GSN FOXE1 SGK2 PAWR PTF1A TAMM41 GPR4 RPL6 MDM2 TMEM50A ZNF454 POLD4 XCL2 RNF7 TYR KRT1 INHBA NCOA6 NAE1 BNIP1 SMG1 SLC2A1 TRPV1 CISD1 SMAD3 SSTR5 PFDN5 MSH2 HGS LARGE1 RUNDC3A DLGAP5 F2RL3 NOP10 MSH3 MAN1C1 SREBF1 KLC2 PTPRC CDH13 RPS19 SLC17A3 SLC26A1 MNAT1 HNRNPR ELOB YY1 LILRB3 OR5V1 TNFSF10 PLAC1 STAC3 TXNIP PIK3CB HTATIP2 NUFIP1 SEC22C PIK3CG RYK NASP RDH11 GCK PITPNM1 LGALS3BP PPOX GRK5 MDFI KCNIP1 STX4 PIGS CELSR1 RPN1 TSPAN4 PRKAG1 ESS2 PRSS8 SPR F2R FGF16 VCAM1 TRAF6 IL9R STK16 TRPC3 RLN2 TSSK6 TSSK2

Column: 41598_2018_25357_MOESM4_ESM.xlsx-Pathway_database-Unnamed_268
Caption: we queried the induced DE genes in the MSigDB database32. Nine of the top 1**5**  Supplementary table 5
Genes (138): WAS PAFAH1B1 SLC22A1 DMC1 TRIB1 PSAP PLP1 LGALS7 TAPBP NAIP NAE1 STAMBP ENPP7 NMUR2 SAE1 NBN TTN GRM8 PLG KCNIP2 ZNF460 CNR2 LOX TMEM50B TUBGCP2 LILRB5 PRDX5 GPR42 FADS2 RPS10 SEC23IP MAL DCLK1 MED22 YY1 EMCN PCDHB2 STX5 F2RL1 TNFSF14 HIPK3 STK25 RBL1 TSSK3 MDFIC RPS3A PIK3R2 KLHDC3 ZBTB32 PIGX CNKSR1 ING1 IQCB1 UBA52 CKAP5 MYH9 HNRNPUL1 HCFC2 RDH12 CD6 RTP1 DUSP2 EXOSC3 FGF17 RLN3 MSH3 IL10 DSTN TSHB CFTR OR5W2 SLC2A2 NCOR2 PHF12 SRD5A1 POLE PIGT GLI1 SLC67A1 HTT GRM2 SMC1A PAX8 GDNF MNX1 BNIP2 RPL7 GSTP1 CNTNAP1 ELAVL1 HTR6 DDX25 PYDC1 STAT1 HNRNPA2B1 XCR1 MARS2 L3MBTL4 LPAR3 WRN TGFBR1 SKP2 MED26 TRPC4 RAB3GAP1 PIK3CG TFDP1 NPBWR2 MDM2 HDAC8 EIF4A1 RPS6KA5 IKBKB STK17A RTKN ORC2 SLC17A4 CDK5R1 SGK1 FOXF1 SLC22A2 DMBT1 U2AF1 RB1 DGCR8 UPF2 LATS1 PAK5 OR56A1 SMG5 CAV3 MAP3K20 XAF1 MSH6 SLC26A2 PRKAG3 NOP14 EMG1

Column: 41598_2018_25357_MOESM4_ESM.xlsx-Pathway_database-Unnamed_269
Caption: we queried the induced DE genes in the MSigDB database32. Nine of the top 1**5**  Supplementary table 5
Genes (136): SLC22A13 RTN4 CD63 PRKCB NAIP MYBBP1A RTN4RL1 RPL7A CKMT1A SLC26A3 TRPC5 PCDHB3 RTKN HMGB1 RAB3GAP2 MEP1A HNRNPDL MBP RTP2 CHRM1 GRP PALLD SMC3 SMG6 F2RL2 PAX6 RBBP5 ENTPD4 NOVA1 SLC2A1 GGA1 STK4 IL12B MAST2 YES1 SLC17A5 HCLS1 WFDC12 RDH16 HTR7 USE1 STX6 TSHR GRM3 IKZF3 SAG GTPBP4 PLAUR PBX1 TXNL4A SEC62 PRELID1 CDKL2 OR6A2 PMP22 XRN2 STAT3 ELF3 LOXL1 DDB1 RBL2 MDM2 BNIP3 PIK3R3 CNTN2 PIGU SLC2A3 TRIB2 FASLG PTGDR2 LPAR4 NOP2 RRH ZBTB38 MYO18A SLC22A3 PHF21A HELLS TMEM98 MAP3K20 KLHL2 UBA7 MDM4 MED27 CBL FGF19 LGALS8 PARP1 TSSK4 ING4 DNAH9 NPFF PLCB2 RAB3D DUSP22 EML1 LATS2 TFDP2 FOXF2 MSH4 NCKAP1 TGM3 NCAPH DMC1 LBP EXOSC7 TWF1 RPS11 DUSP10 SGK2 IRX4 EIF4A2 ADGRL1 STK17B TNFSF15 PML DERL1 CNN2 TIMM10 COL17A1 GLI2 EMD DGKI TBC1D8 ZNF468 SRD5A2 UBE2I HOMER3 KCNJ1 MRPL12 NDP SLC25A12 IAPP OR56A3 POLE2 PTHLH

Column: 41598_2018_25357_MOESM4_ESM.xlsx-Pathway_database-Unnamed_270
Caption: we queried the induced DE genes in the MSigDB database32. Nine of the top 1**5**  Supplementary table 5
Genes (134): RPS12 TSPO ZNF471 EIF4A3 TNIK PIM1 MERTK SLC22A14 STAT4 DUSP3 MDM4 ADGRL2 RTN4 TRIB3 TFEC LAMTOR5 RAG1 EML2 MECP2 XCR1 OR6B1 PARVG LIG1 PAWR RTP3 PTN UPK1A ICAM1 PRKCE NPBWR1 SLC17A7 HOXC5 CNTNAP1 PIKFYVE GH1 NMB PSEN1 RBM14 RUNX3 MSH6 FYRD1 RALBP1 ITGA11 ELN DNAI2 HOOK2 RETSAT EZH2 GLIS1 YWHAB F2RL3 LIPE IL17F POT1 DGKZ WHR1 EMP1 SLC26A4 LCK SCG5 FOXH1 TXK MYO16 FCAR MED29 TMPRSS3 NOP56 PLCE1 IFNL1 DUSP12 PNOC ING5 SUOX DNAH9 ZEB1 KLHL20 SLC22A4 IER3 LPAR6 DDB2 SEC63 LOXL2 GPR45 SGK3 PMM1 CBX5 MSTN SMC4 PCDHB4 SUFU NCKAP1 TIMM13 PBX3 SMG7 POU1F1 NAE1 MAT2B HDAC10 SPMAP2 KCNJ12 BNIP3L DERL2 WDHD1 CHRM2 NCR1 FGF2 TSSK6 RPL8 SLC2A4 NPFFR1 GRPR UXT CORIN PCK1 OR56A4 MC4R RXFP1 SMAD2 GRM4 RCC2 CKMT2 CNPY2 CD68 PHF5A STX7 TRPM1 CDKN1C NCK1 YOD1 RTN4RL2 UBE2D1 HEXIM1 EP300 SLC25A13

Column: 41598_2018_25357_MOESM4_ESM.xlsx-Pathway_database-Unnamed_271
Caption: we queried the induced DE genes in the MSigDB database32. Nine of the top 1**5**  Supplementary table 5
Genes (132): SLC22A2 STX8 STAT5A GPR50 RB1 OR56A5 HEXIM2 RTP4 MGAT2 ZNF148 PMM2 COL17A1 SELENOS ADGRL3 SAP30BP RASGRP4 SLC19A2 PCDHB5 DNAJA3 MSL3 DGKD SURF1 NAIP POU3F4 FASTKD4 EN1 NPFFR2 ZFPM2 BNIPL EPAS1 DDIT3 NMU RXFP2 TPD52L1 TSC1 CHRM3 OR6B2 IFNAR1 MCAT IL27 SLC22A6 PTGES2 LIG3 TMTC2 PRKCG PLPP1 FCER1A S100A12 HPS4 PCGF5 PBX4 SLC2A5 TAX1BP1 THRAP3 KCNK3 IL4 HDAC1 KLHL4 DNAI2 WDR4 SIK1 MED1 SLC30A5 RPS17 GHRH SLC26A6 GRM5 STK3 YWHAZ SC5D NCR1 MECP2 PAX1 TTK RPL9 FOXO1 RUNX3 TIMM17A PIM2 CNR1 HDAC2 PITX2 PIM1 ZNF473 POU4F1 MED30 GLIS2 PPP1CC MCHR1 LTB4R MTF1 LCMT1 SPDYA NCK2 TRPM2 SERGEF PVR MYO6 FADS2 USP39 EIF4E TGFB1I1 ZBTB14 LOXL1 NDUFA13 SMG8 TYK2 IFI16 CDKN2A RBM39 PCSK6 UTS2R DHCR24 LRP2 NPBWR2 SMAD3 UBE2D2 EMCN HPGD FAM186B FGF5 HOXC6 NOP58 VCP ITGA2 CLASP1 RFC2 CD69 DUSP4 COX18 INHA HBEGF

Column: 41598_2018_25357_MOESM4_ESM.xlsx-Pathway_database-Unnamed_272
Caption: we queried the induced DE genes in the MSigDB database32. Nine of the top 1**5**  Supplementary table 5
Genes (129): NANOG CD7 TSPYL2 MGST2 FGF7 S100A8 PDX1 UBE2D3 SMAD4 STK36 ZFPM2 POU4F3 SLC2A8 STAT5B VIPR1 KCNK5 LTK HCAR2 SCAMP1 HOXD13 LDLR ZNF146 GRM7 TBX1 DNAJB9 TJP1 NPAS2 NPFF HPX RBPJ SLC22A7 ITGA7 PCM1 DUSP2 SLC26A7 MED1 TIMM17B FBXL4 GPR52 NDUFA13 INSIG1 DDX17 ZNF479 SAP30BP SLC22A3 LTB4R2 EMD FOXO3 GHRL IFNAR2 TRADD DHPS SLC1A1 TGIF1 PIM2 CR1 CLASP2 LOXL2 NPS MXD4 BOLL CCDC70 CHRM4 KLHL7 SCG2 SCARB1 SERPINA10 ILF2 IFNL1 TMX1 GLIS3 NAA15 LRP6 OR56B1 FASLG LIG4 PLAGL1 SPHK1 ENC1 PINK1 PRKCH SMG9 NDUFS1 MED31 PPP2CA TTN MSRB2 SIK2 OR6B3 HIC1 MED12 DHCR7 EIF4E2 RPS10 POU5F1 SLIT2 VAMP3 RFC3 TRPM5 EPC1 QSOX1 ME1 RBL1 MDM4 PAX2 CDKN2AIP EPB41 CORIN RFX1 FCER1G TBX2 DUSP5 STXBP1 CAVIN1 IFI6 PCBD2 VPS45 HDAC4 HRK HDAC3 PCDHB6 RPS19 DNAJA3 UHMK1 CNR2 RXFP3 NDC80 PMPCA WRN

Column: 41598_2018_25357_MOESM4_ESM.xlsx-Pathway_database-Unnamed_273
Caption: we queried the induced DE genes in the MSigDB database32. Nine of the top 1**5**  Supplementary table 5
Genes (131): DUSP6 TNFSF13 SCIN NPM1 FOXP3 LRP8 MGST3 SERPINA2 SLC26A9 METAP1 SIK3 POLR2K INSL4 BPHL SLC22A6 DNALI1 SLC30A3 TIMM23 PTS ZMIZ2 KCNMA1 IFNGR1 S100A9 POU6F2 HSBP1 SCAMP2 CHRM5 PCDHB9 UBE2K TRPV1 MED13 GRM8 DNAJB9 NDE1 CNTN2 CLCN3 NAA16 SCP2 CDKN2B FCER2 TBX3 CD70 FCAR LMAN1 RFC4 OR56B4 STAT6 EIF4E3 TDO2 PREX2 LIMK1 PMPCB DUSP22 RPS11 NPTN ILF3 MED4 PKN1 DDX20 MC1R LOXL3 HDAC4 TWF1 SYN1 COX18 NDUFS3 XPO1 FBXO7 PFN1 SLC1A2 TLN1 HCAR3 MYBBP1A IL2RB NPSR1 SLC22A8 RGS1 EMP1 OR6C1 RPS2 RELA MED12 GPR55 MMRN1 NCR1 SPO11 KNTC1 GHSR PEX14 PINK1 UBE2N TOR1A SMO CCDC8 RBL2 ZNF185 SOD1 HIF1A PRKCI ITGAX THRAP3 TCF3 RAB35 NPPB STK38 FGFR1 GLMN HDAC5 SERGEF DHRS2 TRAF2 PPP2CB VPS4B HRH3 VIPR2 ZNF480 ERC1 MTERF1 PAX3 IFNA2 VCL PDLIM5 NDUFS1 LYN CRHR1 ENG EPM2A DLG4 RXFP4 ULK1 SCG2
